Paper: PMC8180056
Gene lists read by software from the paper's tables and supplementary files (Rummagene). Names were converted to human gene symbols, whatever the organism studied; row order is not kept.

Column: 12859_2021_4185_MOESM4_ESM.xlsx-Table_S3-Unnamed_0
Caption: Recurrently mutated genes were annotated using a collection of 1**4**  Additional file 4: Table S3. Prostate cancer related genes collected from various resources
Genes (1231): SRD5A2 SMUG1 ZC4H2 SH3BGRL3 CYP4Z1 MMP7 PDIK1L TACSTD2 KMT2C ATP11A RPL10L ATXN2 MT-CYB IRX1 SLC5A2 NMD3 PRDX1 ZBTB8A EGFR CCDC171 NAT1 NCR3LG1 MAPK3 MLH1 CDKN2AIP RPS8 ZNF419 KRT78 OR2L2 RFX6 BABAM2 CNTN6 BCAR3 SLC23A1 LCOR OR8K3 SOX8 SLC10A2 RAC2 PRSS1 DPPA4 SLC35C1 ADCY7 USP28 KMT2D VNN2 ELAVL2 IFNLR1 MAPK1 NTN4 RBMS3 GINS3 PIK3CA RPS6KC1 HSP90AB1 TRPC1 CDKN1A ATP8A2 VWDE UQCRH PDGFA DYNLT4 SLC30A7 DEAF1 BAD MYSM1 RAD23B CCNE2 DLAT ACTBL2 MMP9 USP7 PALB2 GET3 EPHA10 TMEM240 URB2 SPATA18 TNFRSF25 MUC17 CHGB GUCA2B ZC3H12A CFAP43 CHD1 DUSP10 ELK4 CDH3 KDM3A LIN28A TNC CHIC1 KCNJ4 DDX60L TERT KIF1A MUC6 RLF DEPDC1 SYT7 NEBL AR EVC E2F1 RUNX3 GNB1 CDC27 HSD3B1 IL33 SLC8A1 PTPN21 CTNNA1 MDP1 SLC46A3 ZNF776 H4C9 PDP2 PDGFRB DAB2IP KAT7 SPATA16 NAA11 SPECC1L PDE7B ERF RAB11FIP4 TSPAN5 CSRP1 EBF2 ZFAND5 ABCC4 COL5A1 RHOBTB2 RIPOR3 CST5 RGS17 RERGL PSMC1 SOS2 TMEM128 IFT43 ATG13 DGAT2L6 LEFTY1 UBE3A PTPRN2 FERMT2 TTC7A MAMDC2 PPP2R1A HTR5A PTPRM NUDT11 RASGEF1A RAPH1 CYP3A4 TSC1 P3H1 FGF10 DNAJC6 DPF1 PRPH2 CTNNBIP1 DNASE2B ITGA6 EP300 ZGPAT AKR1C3 ALK CHD5 CLCA4 MRE11 ITPRIPL1 SFN HMGN1 DNAH5 OSGIN2 CABIN1 OR2Z1 CKAP5 INSYN1 VAMP8 GDF10 TBC1D3D SETDB1 HIRA RASAL2 AXIN1 TENT5B LMO7 PTPRF PRC1 RET KMT5A PTPRU ETV5 CLEC4E LARP1B LONP2 CBS ARHGAP20 SLC8A3 CD209 CIZ1 HADH FANCI HNRNPA2B1 HEPH RAPGEFL1 ABLIM1 SPHKAP MAGI2 DGCR6L TPD52 ZSCAN2 EPHB2 RAD51C TAL1 CHD7 GPR26 SLC25A32 EYA4 KDM6A HSPG2 PTPRD PTCH2 ESR2 HIVEP1 ABCA3 UBIAD1 CSPP1 WASF3 MX1 NEMF GLI1 CFAP65 PIK3R1 BRCA2 CYSLTR1 ARHGEF40 LRFN2 ZNF431 XRCC2 PIGH TMTC2 NDRG1 BBS4 TUBB3 CADPS FHIT AFM CLEC4D TCF7 MAP2K2 OR14A16 CSF3R ANXA3 PDE3A ITGB6 BIK TRIM62 IBTK COL6A3 SLC25A33 KDM1A PALM2AKAP2 ERRFI1 STAB2 MDM2 MET RASA1 DYM OSCP1 MYH8 CREM KIAA1755 IL6ST PROK1 CMPK1 CASP8 PDGFRA ZNF184 FBN2 ULK2 YBX1 MXI1 ADTRP FUBP1 ZNF652 SETD2 GGCX DMRT1 TP63 HIF1A BCR MTOR PKHD1 CALML6 FANCC CHAC1 PHLPP2 CD244 OLA1 CDKN1B VTI1A SLC16A4 CPA6 GSTP1 MYH3 VKORC1L1 NWD1 PIK3R3 MLH3 ZMYM3 LAMA5 NAALADL2 USP48 IMPG2 IGF1R IGF1 AOPEP HTR2C PDLIM5 TFAP2E NBN KIF12 CDKN2C JAK1 TNFRSF9 TMEM215 WWC3 BARD1 NFKB1 MATN4 SGCZ CHD2 TG HES2 CTDSPL SLC25A2 TBX1 KCNN3 SQOR TOE1 ZNF136 PARK7 SYNGR1 POLR2K INTS8 ZP4 AAMP HLF CLCA2 PPP2CA INSC UBR4 AKT2 TET2 MARCKSL1 HERPUD1 MXRA5 GRID1 RPUSD1 ROR1 HTR3B TNFRSF8 FAXC ADARB1 OR5L1 ABRAXAS1 PMS1 MFSD2A LMAN1L CTSE PPRC1 ELOA2 ATP1A1 DHX29 DLL1 ARL4D KIR2DL3 XPO1 WDFY3 NDUFB9 NUTM2G COL21A1 AP1B1 CHUK HDAC1 ACSL3 SMCHD1 CADM3 KIF2C CHD6 NKX3-1 NOTCH4 TEX14 OTX1 USP31 APC FOXD4L5 TAOK3 OR5AC2 ESR1 PIK3R2 S100A3 ACTL8 PDK4 PLEKHA4 CD180 ALOX5 ASAP3 NEK9 SLC38A4 CELA2A HPS3 KNTC1 TAP1 NAPB CACNA1D SPINT1 PDE4A CLCA1 ZNF534 NAT2 PPIP5K2 CNOT9 DIS3L CYP4B1 GFRA3 LRRC37A3 PDE1C H2AP PLA2G2A EWSR1 PDGFB YY1AP1 RAD51D PIP4K2A PEX14 LRP6 STEAP2 NECAP2 RPL5 CCDC178 SORBS1 LPAR3 MAD1L1 PCDHB1 ZNF479 ROBO2 DPYD KCNQ3 CERS3 SACK1C EIF4G3 APP PITX2 SNIP1 ARPP21 SLC35G1 EPSTI1 CA5A RUBCNL EXOC2 F5 TGFBR3 AGPAT2 ACRV1 MYO16 RCC2 NEDD9 MAPK10 ADNP CNGA1 ARID4A BLTP2 CNOT3 ASIC2 UMODL1 FRZB POU5F1B CDKN2A BRWD3 ITGB7 SMARCA1 BCL10 TLR4 TRRAP MDM4 PKD1L3 THBS3 LBH CNNM3 AKAP1 PRAC1 RLIM DDX50 FREM2 SF3B3 FPR1 CCND1 SESN2 NUMBL GRWD1 LMTK2 HLA-F CTSV TRIM8 FSHR NR5A1 ITGAD HSP90AA1 PYHIN1 CANT1 RAD54L WRAP73 KRT9 ZFHX3 RBM15 IKBKG BRIP1 SAFB2 TTC4 CTNNB1 SOD1 NR3C1 CASZ1 ZNF304 FABP3 COL1A1 ERG RNASEL CTDP1 HOXB13 KCNJ1 ENOX1 RUNDC1 TF PIK3CD DHX30 CTBP2 COL5A3 SHROOM2 DAB1 NOX3 ERBB2 KLHL20 FAM229A OTOL1 PLA2G2F RBAK ATR FERD3L KLF17 SGSM2 EZHIP ABCA1 TCF7L2 DNAJC3 ERBB3 PDGFD PRKCI ASPRV1 ENO1 SLC45A3 GLI2 BRDT FUCA2 SLC25A47 DYSF THEMIS2 KLK2 SLC4A2 GOLPH3L CD2 MSR1 ZKSCAN1 MYO6 DHDH ZNF560 TSPAN1 ARMC2 PKD2L1 PLEKHG1 ANAPC10 SDHA AOX1 DNAH8 ANO9 HHIPL1 CREB3L2 RSPO1 BICRAL UVRAG HEBP2 ALOX12B RABIF MGA JUN OR6K2 ZNF48 HRAS PLAU SI S100PBP TRAM1L1 ATM CLIC4 SLC30A2 ERLIN1 CRBN ANXA13 SALL4 SUFU CRACD PGPEP1 ADGRE1 OR11A1 YTHDF2 TRPC7 GIMAP8 TOPORS PTEN LEF1 MINAR1 CRYBG1 SH2B3 HEPACAM2 MBD1 ERBIN FSTL5 TMEM183A CASK FBXL5 AKIRIN2 CTH F2 PTGFRN MRPL46 GRB2 KRT1 BABAM1 HOXD12 RB1 AKT1 TMEM94 TNNT2 KIF13A OPCML TP73 STK11 MLPH PRSS22 XAGE3 FOXO1 CORIN PDS5A MTBP ALDH1A1 PUM1 ARID2 STXBP1 LRP1B FGFR2 CDC20 SALL3 CTNNA3 KRAS ANKRD12 GATD3 SV2B ADAMTS8 NRAS ELAVL4 CRTC3 OR2T1 SYTL1 EGF CHD3 TUBA1C IGF2R ENTPD3 HECTD3 TTC9B MED12 NEK10 PARD3 SLC22A3 RPL35 BLM YTHDC2 BRPF1 ACAD8 BAIAP2L1 XKR9 MYCBP2 PTPN3 PDGFC MYO1A RAF1 SPEN EHHADH HIPK4 ABCC6 ADRM1 TRPM4 KIR3DL1 SEZ6L ECM2 FCHO2 PCNX1 COL18A1 FOXP4 ADAT1 ABCF1 ATL3 KRT33A GNGT1 MIF ING4 CCHCR1 OXA1L JADE2 KIF16B ACAT1 RNF220 ZBTB38 SLC25A22 CDK12 ARMC12 RAG1 BRCA1 USF2 TRIM34 MAP2K1 FBP2 DMD INSRR ZEB1 CD48 MMP3 SGCD SPOP PGM5 MTX1 RECQL4 OR13C8 OIT3 CLPTM1L E2F2 ACR MS4A5 IKBKB CRX ACAN CCN1 TPBG BRAF ENPP7 CRYBB2 PRKD1 MYO18A GSK3B SDC3 MSH2 RNF31 GUSB CA7 PRH1 HAPLN1 ADA MYOT BAP1 SMIM20 MYLK SERPINB4 PODN GRHL1 FANCM KPRP HNF1B TSG101 KDM3B ACAT2 TMEM230 CDH1 GRM8 MED1 LMO4 KLF6 CBX7 ADCYAP1 ZDHHC8 FHIP1B ANO7 CTTNBP2 CCDC80 KIF5A OR52W1 CEP152 PCBP3 CTRB1 SIGLEC15 CNTNAP2 SMYD3 SORCS1 NYAP2 ETV1 CAPN6 ATAD3A RPL11 BAK1 TBC1D3 ALKBH3 TBC1D2 INTS3 PPFIBP2 USH2A VCAM1 IRGQ AIFM1 VCAN LRPAP1 EMILIN1 MMADHC ADAMTS3 TDRD15 SELENOF TSNAXIP1 PLEKHG4B KCNF1 MYBBP1A NOL10 JAZF1 DNAH12 STMN1 PPP6R2 FLVCR2 TRPC4 SIGLEC6 ALDH9A1 COL24A1 SLC2A7 TRMO ST8SIA6 SLC43A1 SSBP2 ARHGEF25 PAX6 RELA ACTN4 RNASE9 CREB3L4 NHS TRPM3 ACADM KCNH1 DMAC1 NELL1 NFKBIA CCSAP PDZK1IP1 RNF43 NF1 ABCG4 LCK SACK1F CRISP1 PLAG1 MT-ND1 GPR139 NLRP7 RECQL CENPS PCSK9 MSH6 SMARCAD1 NRDC ENTREP1 AQP4 KMT2A PAX7 OR1S2 GCNT1 CUL3 ETV4 PTP4A2 LZIC CLU NPIPA3 ATP10A ATF4 INMT CDA CREBBP POLN RND2 ANK1 KIF1B PCDHA9 TAF1L KCND3 AARS1 OR4C12 CBY1 ABCC1 LRP1 FANCA CREB3 AKAP9 ANGPTL3 PINK1 AIRIM ELAC2 PRAC2 CREB3L3 MUTYH IFNGR1 STRIP1 PRDM2 LDAH CHMP5 ZNF717 SKIL PHF2 GSTM1 SAMD9 SGK3 PPIE NCOR1 TSHZ3 ARID1A B3GALT1 SOS1 RBBP8NL IFI27L2 FAM13C ACO1 CENPM BRF2 PPP1R3C ST6GALNAC5 SLC2A4RG CHRNA10 TANC1 CSMD2 SPAST CNTFR SSU72 ADD1 ZNF292 CBLN1 DSCAM ATP5MC3 ACOXL XBP1 GNPAT SLC34A1 ABCF3 PDE6B TGFA OR12D2 RINT1 STX8 SDK1 SOX9 RAD50 DCAF4L2 THADA UPF2 CSF1 FRY WRN NLRP1 MAPT CPSF7 IFIH1 RRAGC TCF7L1 DIRAS3 C11orf65 DOCK5 C3AR1 SCRN1 SUGCT PPL VPS53 FAF1 SBNO1 RNF11 PREX2 CAND1 TEX11 ATP6V0A1 PLAT MPL ATP2B4 CDK2 GABRB2 ADGRB1 PADI4 ARHGEF16 CITED4 ZNF224 SIDT1 DNAH3 ARFGEF3 OLFML3 TP53 ANK2 RWDD3 KCNV2 SHCBP1L GAPDHS COLEC12 GRHL3 MAD2L2 SERPINB13 RAD51 NOC2L DFFA IDH1 KLK15 AHRR PADI1 ADORA2A PMS2 SMIM1 ADORA1 KEAP1 DRAM2 CREB3L1 SKIC3 ATIC RAD51B COG1 TNRC6B MYCL ADCY8 DEFB105B DGKK LRATD2 BICD2 ATP5IF1 SLC2A1 DFFB TMEM74 CA6 CREB1 SNUPN BCL2 SIX1 DDX5 NEB TRIT1 SLC16A2 NR0B2 ADGRL2 SF3B1 SLC9C2 LMLN EEFSEC MCC L3MBTL3 PDPK1 ITSN2 GABRG1 RPRD2 NCOR2 ID3 RMDN2 LCNL1 TSEN2 ABCE1 BNIP5 DSCAML1 NOTCH3 HTT UNC13D TMCO5A ACTA2 CWC22 DDX60 TSN ZMAT3 ADCY2 HTR2B AKT3 MMP23B CLMP SELENON TMPRSS2 ITIH5 MTNAP1 CREB5 ZNF280B ITSN1 DCHS2 SMAD4 SMARCA4 EYS TRIM28 COL15A1 GPR55 BMP3 PALMD MOB3B PLK3 C10orf90 ITGB3BP EPHA2 SLC41A1 MAMLD1 PTPRC ACTA1 FGD2 E2F3 KLK3 TESK2 TRIML1 MACF1 COL3A1 CMKLR1 DPH7 GATA3 EHBP1 RALY GRIN1 TNS3 DNAH9 KDR ZNF772 FGFR1 DLC1 LAMTOR5 CASP9 PLCB4 PIK3CG WNT4 HSP90B1 CASR CHAF1B HMCN1 CFAP410 PLB1 GPX7 NDST2 ABLIM2 STK32A GRID2 CENPF MAML1 WRAP53 HNRNPD SUCLG2 ARVCF IRS2 NETO2 ARAP3 ARHGEF15 DCAF8L1 VAC14 MYRF COPS6 WDR49 BEND5 KRT8 SYCP2 ABTB3 REV3L MSMB CSMD1 NUP155 NBL1 POLE EFCAB6 MTHFR PLEKHA7 FOXA1 U2AF1 NOBOX CHEK2 ALDH5A1 TMEM178A SLC6A9 KCNQ5 FLVCR1 TNFAIP3 SERINC2 EYA1 SLC22A1 SDHB AP3B1 ADGRL4 ARAF TRIP12 BTBD16 ZNF287 SCNN1A SLC13A3 SLC5A7 SCUBE3 CCNE1 ELAPOR1 PYCR3 PPP2R5C GFI1 CATSPERT ANKRD30A INS PAK4 EPCAM UNC79 CDH17 SMARCC2 C5 FARP2 NLGN3 IL1R2 DOCK2 ZNF100 PRDM16 POLK ETV3 FBH1 CD2AP ROBO4 PIK3CB CTRC DHRS3

Column: 12859_2021_4185_MOESM2_ESM.xlsx-recurrent_SNV_indel-gene_symbol
Caption: Recurrence across patients is a powerful criterion for distinguishing drivers from passenger mutations [**2**]  Additional file 2: Table S1. This supplementary table includes recurrent SNVs, SVs and mutated genes identified by 2-kupl
Genes (2370): MUS81 GRHPR MYOF GPRIN2 MFSD2A APIP DOCK1 ZNF595 SKOR1 DYNC2I2 ROR1 GNAT2 HR NUTM2F GFI1B CALHM4 LHX2 PSMD2 ANXA9 MGAT5B CYP17A1 KLHDC7B ANK1 METTL9 SPINK5 PRKAG2 CRISPLD2 ATAD2 ZNF207 KLC2 CPA1 FOSL2 JOSD1 SLC27A1 ACTL7A MICALL2 OTOP2 KLHL3 ZXDC WTAP MYO10 GIGYF1 XIRP1 NFXL1 HOXB1 TULP2 CLOCK MRPL18 ADCY7 ESD IQCE CFAP61 WDR26 ESR2 ZNF638 NDRG2 MASP1 GRK5 COL6A1 PLSCR4 PKD1L1 CAMSAP2 LANCL1 IGSF10 MC1R FAM234A FPGT SFXN2 DPEP1 TAF1A RERE MFSD6 RNF144A PCDHA9 SBK2 GSTK1 LDHAL6B DAG1 GMCL2 IDH1 PDCD11 EPHA10 FGFR4 RUNX3 TSC2 CCDC15 CYB561 NLRP4 EML5 APC PRKD1 GAD2 TCF7 CHRNB2 TRMT44 FLNC KRTAP19-6 TLN2 CPE FAM193A KLHL22 ACOX1 GATAD2B POLR1G DNAJC3 KIF1B RGL2 KAT2B BTN3A2 MYO1H CELSR1 CLUL1 GAL3ST4 HCN3 GALNT18 RFC1 BCL6B E2F4 LGI4 SERPINH1 PHLDB1 TBPL2 IGSF9 AMPH DENND6B TRIM4 MPV17L2 SUPT5H COBL GZF1 RRP7A KSR2 SPART MTRR DMRTC1B HUNK MEP1B LCE1C CD302 BSCL2 HIVEP2 POFUT1 PLEKHG4 PKHD1L1 CARD8 JMJD7-PLA2G4B SPMIP6 ANKRD40 DMTF1 LMTK2 CSN2 SCNN1G NUDCD1 ACTR8 THOC1 SOX9 CEACAM21 HECTD3 ZCCHC14 LILRB3 PHF12 SPPL2A QSOX1 FAM114A2 DEF8 SIM2 HP1BP3 TXLNA DDAH1 PLEKHN1 MEI1 SIGLEC15 PPT1 NCAN ISX NOP2 SIPA1L1 RNF13 AP5Z1 SRRM3 CHRM5 KLHL13 COX10 SNAI2 PHKG2 DMTN SIRPD CDKL1 SPG7 NELL2 CCNL2 SAMD7 DCLK2 SPRY4 KLB ZNF121 SCN4A NOSTRIN BIN1 ARHGEF18 WDR91 LAMA2 PITPNM2 RASA1 WDR17 UNC13B PNLIPRP1 CDK5RAP2 MAP3K9 BCAS1 COL9A1 DGKQ FBXO9 CLCN2 SLC28A1 TMTC2 TSPAN31 TNS1 BIRC7 TCP11 DPYSL4 NT5C1A PRAMEF7 COL4A6 LTBP4 SACK1H KMT2C NCAPH2 ERAS ALDH8A1 SLC25A32 ANO1 EYA2 TRPS1 NFASC CARS1 CENPU CNNM4 STIP1 ADGRE3 KCTD13 ITIH6 FCGBP BDP1 PIGX MRPS26 TBC1D5 CSTF2T SYK BRD8 APOL4 ZNF485 ADAM7 CORO1B ABLIM3 SH3TC1 TPSG1 CTNNB1 TFAP2E TIPARP ZNF263 ABCC8 MICOS10 ITGB4 CTNND2 DPY19L1 HTR3C ADAM10 EMILIN3 FMNL1 SH2D7 MID2 CAB39 RET HNRNPD PIK3R6 PTH1R CFTR ABCA3 ABCB4 PHF19 PCDHA8 FAM234B ABCB6 CSF1R SZT2 BNIP5 SMG5 DTX2 ANO5 TFCP2L1 SFXN1 LMNB1 PGLYRP3 TPCN2 CD276 MEIS1 NEU3 SLC12A5 PRPF3 PRAG1 TTLL5 PRC1 LY6D MMP14 DNAH1 RABL2A C4BPB COL6A6 ITPR2 LRRC61 RMC1 RSPH6A PPP6R1 EPB41L2 USH2A ULK4 ADAMTS14 ADD2 DTX1 ADAMTS13 DAAM2 AGBL4 SLC67A1 MYPN ECPAS LAMA3 TRPV1 CFB BPIFA1 TARS1 PCDHA13 CACNA2D3 SHPRH UBE3B NPTX1 GSE1 DYNC1LI1 CD5 DHX30 DYNC1H1 CHD3 ITPR3 TMEM236 DENND4A BLM WNT11 NPR1 MMP17 GPR161 OGDH MUC1 MMP25 SMARCC1 FBXO32 ZNF653 NUP210 TBX4 PTPRG ZDHHC8 SEZ6L KNDC1 TOX2 SYT3 EPS8 ADGRG2 ZNF582 HEATR5B ADGRL3 KCNH6 KIF9 PRMT2IP RIPOR1 STAC OSBP2 EP300 LRTOMT SUGCT RFX6 FAM135B ATP2B3 ZMYND8 GMIP ROBO1 SYNJ2 TMEM179 BBS5 PTPRF EGFLAM NDC80 COL5A1 GCAT PPP1CC EDN2 ACVR2A MOXD1 IRF8 HDAC7 CAD ALPK2 PARVG GPR148 ADH4 WDR38 SLC6A1 PLCXD3 MED12 CARMIL1 ATXN7L2 NIPSNAP1 CAMSAP3 YRDC HSPG2 OSBPL2 CPA2 MAP7D3 FZD7 CSGALNACT1 ITGA10 WNK1 DOCK7 EZH2 COL4A3 CDH24 KALRN PRRC2C NSD2 USP32 MS4A6A USP19 MKRN1 WDR72 ADGRG1 LONP1 LY9 LRRFIP2 EPHA8 TNRC6C PXDNL DDX4 ERCC2 CUBN ZFPM2 LEPR TGFBR3 ABLIM2 PYGM ESPL1 PPEF2 MKS1 KRT72 NDE1 GLYR1 R3HDM1 TMPRSS4 CACNB1 RHOT1 DCHS2 TREX2 RNF213 PMCH OPTC ATP5F1A SLC17A3 UNK SLC12A3 SFXN3 B4GALNT3 DSCAM WDR54 GBP6 TBC1D3I DKK3 GGT5 ZNF470 PDE7A PLCL1 SEMA6B CATSPER1 IDO1 GRK4 SMIM15 CDHR2 NBEAL1 R3HCC1L MRPS18B DICER1 MSN PPP1R9A PDE1C CNTN4 SLC24A1 UBE3A RICTOR EMC1 BTK PEX10 BDKRB2 IRF1 SPOP PRR16 ZIM3 HSPA14 MAP7D2 IREB2 ZNF185 FLCN GOLGB1 PTGS1 FLYWCH1 RBP1 PTX4 OR9Q1 KLHDC8B MELTF BIVM-ERCC5 HDAC5 PCDH15 ZSCAN4 POMGNT1 ACP5 MAST2 SREBF2 UGT3A1 ATP6V1C2 CLTC CSTPP1 EPHX2 ACAA2 ANAPC2 PDE1B DOCK4 CDCP2 KRT6A RBP3 ARHGAP10 SLC13A5 FLNB PALLD POLR1B VAV2 RASGRF1 LPO FBH1 NDST1 NEIL1 EPAS1 USP11 SIGLEC6 TIMP4 CYGB D2HGDH FCRLB SLC22A8 ANO9 WDR33 PKD1L2 MLH1 NARS2 MAP2K1 SPCS3 RORC ABCB10 CNDP1 POLR1E EZR LYPLA2 OR14K1 FARSA ERCC8 CELSR3 HEXD IRS1 GPATCH1 KDM8 PTPN23 ABCA9 CALHM2 TCIRG1 HAO2 TNIP3 AQP4 PPP1R16B PTPRT HUWE1 FABP2 TAOK3 ACIN1 GSTA1 RIGI SPATA31E1 ADGRG3 KCNV2 PRKCH CYP19A1 LARP1 NEURL1 BLTP1 PPFIA3 SIRAL2 PRAM1 C10orf90 THSD7B STAC3 OTOA TDRD5 TAOK1 IER5 GLA ACTA2 GGN CSMD1 EDA LOXL4 BAZ1B IL6R ARHGEF10L TCF7L2 EPHA4 TATDN2 OTOF PCNX3 DNAH2 OR6M1 TCEAL6 ZNF621 PAOX CRYBA4 SPIRE1 TOPBP1 TRUB1 PDCL3 ECHDC1 TNC CASS4 POLL PF4V1 SEC23IP CD86 ZNF587B EHD1 PYM1 BMX CD6 MRPS27 KIAA0319L TMC1 USP5 CFAP74 TF FAM219A MAP3K1 MGAT3 TRIM41 RALGAPA2 ODF2 TP53I3 LYN LAMB3 OR4A47 OBP2B PSD4 MKX HRNR TMC5 GUCY2D MYBPC3 FUCA2 VCAN SIN3B ZCCHC2 ATP2C2 CRYGD BRWD1 ADAMTS12 TSC1 SIGLEC12 ZNF202 JPT2 PLA2G2E TUBGCP2 TIPE2 SUGP1 TNN MAP3K14 PABPC4 TRIM28 PTPRE ATR SMYD1 TLDC2 SLC17A9 PPARGC1B GLP1R WDR49 CHD6 OSBPL10 PROKR2 TAS2R1 TRPM2 YIF1A CHMP2A EPHA7 INSR MMAA TEX10 ANGPTL2 KIF5B PLAGL1 PROX2 NFIL3 NFKB2 HTT CLCNKA RALGDS UGT2B4 STX17 SPTAN1 MYCBP2 SHROOM3 USHBP1 CPNE1 QARS1 MIB2 BAHD1 POM121L12 COL7A1 SYNE1 DNMT1 IGDCC4 WDR90 ARHGAP19 SCARB1 PCED1A CSPP1 MBNL3 TBX19 INPP4A AMPD2 GPT ABCB9 PIP5K1A BCL6 ENPP2 ARHGEF11 CCDC88A PHF20 NBAS WLS ZNF140 NOC4L GGPS1 TRPV5 SLC6A11 OSBPL5 TENM3 IL17A BTNL9 NBPF8 PPP5C CSRP3 MYOM1 FUT5 PPP6R3 GET1 F5 HSPA13 CCNP AFAP1L2 RACK1 DENND1B DNHD1 CWC22 FAM117B IRX6 ERP27 CDH13 EVC2 CUL7 MRPL38 FGD1 EHBP1L1 STON2 SPAG6 TUT4 FBN3 GRIN2A CBFA2T3 KCNH7 SAMD11 EPN2 SUN2 CCDC85A FAN1 IL31RA MMP9 SLC9A8 TGM1 ADAM20 BLTP2 PGM3 CD300LG COL16A1 SLC25A17 SRSF8 RPL10A EMG1 WNK2 LILRA1 LAMA5 MYL7 GNB1 MYO1B SAFB LEFTY1 NLRP5 LINGO1 SLC6A2 CPT1A NRROS CSF2RA CRACR2A MAU2 SLC30A10 DGKI RGS12 DYNLRB2 COL6A2 DAPK1 ALDH1B1 CRLF2 NUCKS1 TGM7 NLRC5 WRAP53 TP53BP2 XIRP2 DCTN2 CHD2 TENM2 RPUSD4 WDR59 MYH6 GAS7 LRRC7 ROBO3 SORCS2 DMPK PREP CYTH4 SFTPA1 SNAP47 PCDHA6 LNPK DGAT1 SVIL SRGAP2C FXYD6 HRH2 KIAA1549L ZNF404 TSPEAR SMARCA2 LRP5 FANCM EPS8L1 MMP2 SAMD4A ARL10 UBTF NTRK1 ESYT2 AFF2 MAPKBP1 ST8SIA5 ATF7-NPFF GALNT9 P3H4 KDM2B COL4A2 DEGS1 RUFY3 ULBP1 ASPSCR1 ABCB5 SCUBE1 LPIN2 ALG6 IQSEC2 SLC4A3 PEAR1 PTPRD TSPOAP1 SI NCOA1 SUMF2 TSHZ1 SH3D19 ZNF74 VPS13D DIDO1 CIMIP7 PTPRK SLC61A1 AIRE TTI2 SPOCD1 EXOC1 EDRF1 KHDC3L OPLAH RIMS4 CEP164 ANKRD55 GLIS3 HFM1 WDR44 SORBS1 RHBDF1 CATSPER2 ATRIP METTL16 PRSS22 CACNA1S HSPA12A LEF1 SEPSECS MUC16 ADGRB3 CHPF MEGF8 INPP5K PDGFRA ASTN1 PELI2 ZZEF1 BPIFB4 LPA TMEM87A LAD1 RSPH3 GABRA2 TMEM131L AMHR2 SLC68A1 MAPKAPK2 PON2 DRC7 CELA3A TBCD NFKB1 UHRF2 CCDC116 MYH3 CLTCL1 LAG3 L1CAM FZD1 SBF2 STAT6 ZFYVE28 CD1A NCR2 ANKRD34A MROH1 MET SYNE2 HHIPL2 ATP13A1 CDK10 COLGALT1 ITGB3 RNF146 LIMA1 CSN3 GOLGA5 HOMEZ ADAMTS10 SS18L1 DBX2 GDPD2 PFAS DNAJC13 WDR1 RERGL GAGE10 TSPAN16 GPR137 CACNA1A POLG MORN1 PLAA ASAP1 MFSD2B ATP2A1 ZNF646 DMXL2 ANLN LSM5 CD28 IRS2 SUOX PRDX3 NXPE3 PRPSAP1 PHF14 LAMB2 CCDC146 GFRA1 FASN NMNAT1 PKN1 SLC25A25 DYRK1A ATAT1 AP3D1 STRADA HGFAC TSHR MMRN1 ADAM2 NKAIN2 NTN5 TESK1 SH3BP2 SNX17 TOP3A PERP FLOT2 ITGB2 ST7L ADCY2 BRSK2 SNX29 C12orf60 TYK2 SLC5A5 TACC2 FAM111B CCDC159 FN1 PRAMEF12 CNKSR2 ADAD2 ZFP36L1 MTOR NUP155 CRISPLD1 ARVCF TIMM44 DYNC1LI2 FZD9 MMP16 PELI1 ACCS STEAP3 SLC44A5 ARHGAP44 NEB SEPTIN8 FER1L6 POLE CSMD2 VPS41 MYRF MTF1 SMARCC2 VIPR2 KCNH5 GNPTG KRT76 ZNF596 FAT1 SEMA3D XPNPEP1 USP39 SERPINB10 DHX58 ARSI PASD1 ZNF77 MAGEC2 GLB1L3 IGFN1 PLD4 MYO1A GPRASP1 CPD LUC7L3 KIAA1210 F13B HYAL3 FBLIM1 BPIFB6 MAPK14 ADA2 GPR152 ARHGDIA CEACAM4 ASF1A STAT3 STXBP1 CACNA2D2 CBLB SON JMJD6 TRIOBP GABRA4 MRPL12 CPS1 UNC79 ABHD5 DCHS1 CFAP43 PPP1R14B SERGEF ADH6 KANSL2 HTATSF1 MST1R NCCRP1 ST14 TMEM161A LTBP2 PLXNB2 RHBDL1 ATP10A FABP4 LRSAM1 PCM1 ALDH18A1 DNAJC11 OS9 INTS3 DCAF8 B4GALT1 ATF7IP DOCK2 KSR1 PMVK NIPBL DGKZ PTPRU UNC13A FOXA1 TLE5 WDTC1 POLR3G VAC14 INSRR POMT1 PAQR7 PRSS53 ZNF197 DNAAF3 FLAD1 ADISSP PPP1R26 ITIH2 CIZ1 PIDD1 LRRC43 ATG2A FLT3 MICAL2 HARS2 CDH15 SCMH1 THBS2 SFRP2 MCM4 MACF1 ZBTB7A RPGRIP1L CEACAM16 CXCL13 TEP1 HDAC3 USP24 RSBN1L PIK3CG TOLLIP SPATA31A6 ASB5 TANC1 ASNS SIGIRR MAP1S P2RY8 KIF12 TRAF3 P4HB CCZ1B SLX4 GLDC LYZL4 COPA SULT1A4 SLC9C1 KCTD14 RAPGEF6 SLC26A7 EMP3 NIN PCNT FOXL2NB ARHGEF16 KIF27 UTRN BBS10 ETHE1 SNRNP70 CRTAC1 CACNG5 SELENOO ZNF676 GDF7 RAB35 USP36 CACNA2D4 CRHBP GBGT1 PDGFRB NAPG CCSER2 SORCS3 ARAP2 ZNF317 ANKMY1 NDUFS2 USP40 EMILIN2 DDX17 NUP205 P2RY4 CX3CL1 C3 NADSYN1 KCNK1 CHAT AARD PNPLA2 TDRD1 RNF38 AREL1 DNAH8 TP53I13 DCAF11 PPP2R5C JADE3 MDN1 GAA TP53BP1 MCM7 PAFAH1B3 DPT PJA1 TP63 ANKRD34B RRP12 ZNF385C FAM120C SETD2 MEFV TNPO1 UHMK1 RASL12 TFR2 KIF3C BBOF1 ABCC2 NCKIPSD PGD AZGP1 CMTM4 CD209 PTPN13 RPF1 GP2 TBC1D8B SCYL3 DTNB TTLL3 THBS4 HUS1 SUPT16H NR1H4 CXXC1 PLXNA1 UBE3C TIMD4 TCP11L2 TTPAL EDEM3 ATP1A1 SVEP1 DMRTB1 TMEM182 IGF1R ARSG MUC5AC ATAD3A GSDMD RPL36A-HNRNPH2 CDK8 UBE4B ZNF71 NADK SPHK1 DLGAP3 TBCC ODAD1 TRDN ITM2A EMX1 ARIH2 LRRN4 PAK6 NKTR PLXNA3 ZNF292 BCAT1 AXL DFFA VPS13C FNDC11 PLEC MAST1 SLC30A3 MLLT10 GALNT6 RXFP2 GALNT16 TRANK1 GCM2 AQP10 ELOVL6 IPMK TET3 SELPLG RFXAP RFX1 ZKSCAN5 PFKFB3 CNTNAP5 RAB37 PLIN1 OGG1 MPRIP EML2 CHL1 PTGES3L-AARSD1 PTBP1 UBE2D3 ARL4D BRSK1 DRD1 TNNI2 ARHGEF26 FCSK DST MUC2 SERPINA4 CEP350 LEMD1 COL20A1 SETBP1 DNAAF8 CERS3 PLAT ADAMTS17 NAV3 CLU WIPI2 TULP1 RASIP1 RNF26 NALF1 ACAN JPH4 TMEM88 KBTBD3 ZNF213 PKP4 WDR4 CXXC4 THOC3 FCHO1 SEL1L3 FCRL5 PPL FBXO33 PKP3 PSG6 CDH26 PHGDH OPA1 SEC61G CNOT10 NEK8 PTPRN2 INCENP RAPGEF5 KAT5 BRD10 BIN3 LSMEM2 SHANK2 ARMH4 GMDS SMR3A RBM25 PIF1 SMC2 DCST2 CTNNA2 NEK11 TROAP CHCHD5 DCUN1D2 CIROZ USP17L10 TRAF3IP2 PRKN CYP7A1 ZNF350 MTCP1 JAK3 IL16 DPAGT1 ZDHHC21 HOXC6 MECOM ATG2B RBP4 LRP3 MXD3 FBXW8 ARNT PMPCB TMOD4 EEF1AKMT3 DGAT2 ARFRP1 PATZ1 NNT SLC30A4 TMEM62 SPEF2 DENND4B SSMEM1 LCMT1 F3 ITPRIPL2 KCNJ5 ERLEC1 ITGA5 SART3 CHD5 TMUB1 LIN37 GDF3 PELI3 STAB2 DLGAP1 COL4A5 SNTG1 TOMM22 EP400 PITRM1 PAPOLA PDPR CABIN1 GCC2 ANKRD13D CDH19 WASHC4 ZNF148 H6PD NHLH1 OC90 RALYL MRPS22 CCDC6 CCDC93 EPB41L5 CRLF1 SLC45A3 TSNARE1 MPP3 DNAH17 PDYN URB2 NFRKB UCHL5 PCDHGA6 NWD1 DOCK10 GML IL17RC FGFRL1 FEZF2 GAB4 CHD8 RBL2 ADRA2B MATN4 HBEGF CORO7 SPEN CALCOCO1 IL12RB1 LCOR TECTA STAB1 MAGEA11 KCND1 DNAI1 CAMKK1 STXBP5 RSPO4 MAPK4 MYO15A ZNF398 ZNF462 FAM161A PIK3CD CNOT3 CACNA1F EXOG SLC22A1 TSPAN15 ZNF473 ZNF598 MAPK8IP1 PPP1R13L PLB1 HIC2 ITPRID1 SLC5A10 DIAPH2 RPS6KA6 ZMYM4 KANK1 PTPRA TBC1D9 DCP2 PLS1 DCST1 DOT1L ZNF804B COPZ1 CBY1 CT47B1 NTN3 CLASP1 TRIM67 ADAMTS9 STRIP2 KANSL1 IL23R MYH9 BTBD16 PLEKHG2 TKT PPP4R4 IFIH1 PROX1 MYO18B SIAE CATSPER4 TMEM222 ARMH3 ACAP2 MOV10 ALG5 C3orf70 OSR2 PEPD SLC13A2 DCAF1 RUNX1T1 PTRH1 ALDH16A1 UNC5D SNRNP200 DNAH10 NMNAT2 NME4 ACLY COMMD1 NAALADL1 BUD23 MICU1 AP2A1 PLIN4 SLITRK3 TMEM170A MYO7B RFC5 UBE4A DRD2 TCEA3 EFHC1 NDUFAF7 PLP1 ZBTB48 MRTFA NUP98 RUSC2 GRAP2 UMODL1 GLI1 CEP135 DTWD2 IGHMBP2 ITGB8 PPP1R21 CTSV ASH1L PLD1 SIDT1 SRGAP3 GHRHR TRMT1 CCL17 ZNF324B MCTP1 PLEKHG1 KIF11 PHC2 LTF RELN SPON1 TLX1 SUN5 MSANTD1 OLFML1 ITGAX OSBPL7 COL22A1 TPBG GCNT3 FAHD1 ACOXL KRT3 EPB41L1 DCAF4L2 RPS6KC1 BNC1 ITGBL1 RECQL4 CHRD AGRN SLC9A9 NDRG4 ABCA13 SOWAHC FOXJ3 ATP2B2 IL17RD XPO5 DNAH9 KIF26B TRIM6-TRIM34 KRI1 MEGF10 TMEM132B TMCO2 PIK3C2A MYOZ2 NOD1 TEX101 WNT9B DEFB132 ELP1 CFAP107 SIPA1L3 EME1 TBC1D23 DTX3 PARD3 SYTL5 KIF21A AMER3 NOP9 PRXL2C TAF1D ARHGAP17 ITGAE NAV2 CCDC157 FBXL14 CDH23 MARK1 MCF2 ULK1 SRMS TPM1 KANSL3 TRABD DHX35 EIF2D ZNF106 SLC10A2 CERCAM STARD13 NOS1 ELMO1 APOBEC3H VPS11 CEP41 DZIP1 CLDN25 NHSL3 OR10G7 BCL2L2 C2orf42 MROH2B VAMP2 TUB IKZF4 ST6GALNAC4 MYDGF BCR SLC6A19 ABHD6 PEX6 EEF1AKMT4-ECE2 SRRM4 RAB27A ABCA1 AHNAK2 CSPG4 REXO5 HS6ST2 RBMXL2 BCL9L ABCC11 PLCH1 BDNF RASGRF2 AP1M1 SIRT5 USH1C GPC5 HNF4A C1orf146 SCAF4 BABAM2 SRA1 ATN1 NPC1 TNNT3 BIRC3 GAGE12E ITGAL POPDC2 C2 CDH16 SIGLEC10 ENTPD3 KDM4C RASA3 ARPC4 FNDC1 IL36B CCDC86 EVX2 PIK3CA PHEX CSMD3 FAM47A EIF2AK3 FMO1 LAMA4 RUFY1 FAM131A MROH5 KIF23 SERPINE3 NR5A2 ANOS1 NPHS1 HERC2 MYH7 YY1AP1 CLDN1 DYSF TIGD6 RGPD1 KL TENM4 KRTAP10-4 NUMA1 SHISAL1 FRMD5 SEC14L3 PNPLA7 UBL3 GLS NR5A1 ENTR1 ETS1 MRPL24 PYGL VWCE CABP2 CMA1 DMKN CRMP1 ZFHX4 P2RX4 MED24 AKR1B1 GASK1B AIFM3 MUC17 HNRNPUL1 CLIC5 BLK ZNF584 GPAM OR8K5 OBSCN MOV10L1 PGM1 SASH1 SYNDIG1 CEP192 INPPL1 APOA5 RFC4 MRPS34 TTC7A GRM2 BIRC5 ACACB ASB7 IZUMO1R GAS2L2 GPNMB LCLAT1 ITGB1BP2 FNDC7 LPIN1 ARAP1 SLITRK5 TMEM107 WHRN UBR4 SLC29A2 PRPS2 EPHB3 WWP2 NLRP3 ZIK1 NDUFA9 DCBLD2 NARS1 ACSM4 HEY2 ASTN2 CCDC51 NRAP MAP2 SAMD3 ARHGAP1 RNF17 GDF2 FUT4 HTR2A PPP4R1 PPP4R3A DNAH5 SLC45A1 GAB3 AK1 ADAMTS20 ENGASE RBCK1 NPIPB2 RETNLB TJP3 MEGF6 HTR3A SGMS1 ARHGEF28 HOXB13 ARLN HLA-DRB5 QNG1 ANK2 ABT1 DOP1A SLC25A20 MOSPD2 TJAP1 FAT2 EIF4A1 SLC47A1 HID1 SYN3 POU4F1 FGFR3 STRN3 ABTB3 CCDC181 PCDH10 FREM2 SRP72 MBD6 IRX3 KIFAP3 HSDL1 ADAMTS2 MPZL2 MYB MYO6 RYR3 ANKRD16 ADGRF1 SLC46A2 FBL GABBR2 FOXA3 SH3RF2 CNGA3 SH3RF1 BAHCC1 CLIC4 DPP4 PFKM PTPN18 SS18 ENTPD5 KCNH8 SEZ6L2 KMT2D DPF3 ANKS1A CPN2 PKD2 PRMT1 PAQR3 CA8 CARD10 HES5 SLC22A23 CCN1 PXYLP1 CHUK TTC21B PRR20A ZNF248 PAQR8 CD82 OSBPL3 PTGS2 PARP12 F2 ATG4D MEAK7 AIFM2 BRPF3 CRYZL1 CBL TMEM121 LPIN3 ZNF329 SHQ1 IMMT CIITA KRT77 ARHGAP18 PRKD3 KMT2A STK32C MYF5 CUL3 IGSF21 MLLT1 DOK4 DCTN1 CRIM1 ESRRG GANC ANKZF1 ASCC2 PZP MAN2B1 ARFGEF2 DCAF12 EPHB4 CPAMD8 SPAG17 BSN ZNF563 ZBTB20 DLG5 TBC1D3G PPFIA4 VLDLR CCDC63 CCZ1 GPATCH3 SNX19 DDHD2 DSP CCDC83 SCN10A GRIA1 ZNF862 C7 KIF1A SLC4A4 RAB38 CACNA2D1 GPR108 CD84 AIPL1 ABR HMCN1 SH3TC2 LMBR1L CLCA1 COMMD4 DHX34 DHFR2 A1CF COL12A1 CPZ SLC25A18 PHF8 TRMT2B RTN4R FAHD2B ITM2C GRIP2 SYT15 POLR1C CLSTN2 PDLIM7 GPN1 ABCA10 PRPF8 SPACA1 HFE GPRC5B RABGAP1 WFS1 DCLK3 ZNF511-PRAP1 CDK11A MGAM AKT1 PSMB1 SMARCA4 MED16 NTN1 POU4F2 SUPT3H HCFC1 P2RX2 ZNF606 CUX1 ADNP2 GALNT3 HNF1A GABRB3 TM6SF1 LRP2 COQ10B ARHGAP35 NPIPB6 TRAF3IP3 DNAH3 RIPOR2 MADD BRD3 CAMK2B FOXP2 SOD3 NUP188 ITK PCDH19 UBE3D ZNF777 COL4A1 OR52J3 COL15A1 TNPO3 TTC13 AFMID MAP3K6 OGFR KATNB1 TOP6BL FAM13A SLC41A1 ATPAF2 AP4B1 TRPM1 CLDN17 CDK12 SPIRE2 ZCCHC4 BCAN PSD OR5AU1 DMBX1 CALHM1 RIN1 HDAC9 UBAP2L XDH DEK CLPTM1 MTSS2 IBA57 NDUFAF6 CHIA PFKP CIP2A DENND1C CHRNG CIB2 ZNF543 RXRG KCNN3 PARG FAM194C PGC DUSP4 CREB3L3 HRAS GTPBP6 CDC14B STOX1 EVPL COQ9 TRPV2 BAIAP3 SMO ZNF276 RRP15 NEDD9 JADE2 EXOC7 FRAS1 OTOP3 MIIP TTC21A OR6C68 ABI2 ERAP1 ALOXE3 STX10 ABCB8 ABCD1 COL4A4 ADGRF5 HECTD4 KRT7 TFPI TP53 C1orf159 SLC50A1 FRY SLC27A5 SLC6A4 CATSPERG SELP AMBN BAAT NOTCH2 CREBRF PRKDC NSMAF SCN2A RBM46 PHF20L1 SYTL2 MPEG1 ACYP2 OR6C75 GSTZ1 CEP128 RAB15 HEPH CC2D2A ANKRD24 COL11A1 SUGP2 ATP2C1 ERLIN2 DZIP1L UVSSA PCDHB3 SEH1L AKR1C1 TOR3A MFAP4 UNC119 DSC2 FBXO41 NRDE2 GCN1 FOXP4 PCDH11X FOXD4 WARS2 CAPN6 GLIPR2 DOP1B CUL9 SETD6 COL3A1 GPER1 ZSCAN22 CAMTA2 TNNI3 FOLR3 MAN1A2 KIAA1217 KIAA1191 IGSF1 LPXN CCNA2 NAGS TNS2 EXT1 PITPNM1 LAMA1 PPA1 MYLIP LMTK1 PCNX2 BCS1L SEMA4D CNOT1 MCF2L IKBKB RTN1 CUL4A CTNNA1 MEIS2 CHSY1 PIGG ABCA4 SEC24D LOXL3 EARS2 METTL18 RTN2 RASGRP1 UTP20 CREBBP GUCY2C CEP170B COL9A2 MCAM MUC3A AGO4 TRIM33 BDKRB1 PTK7 HELZ2 WDR35 RIMS1 OR1D2 HERC6 AUTS2 KCNK10 EBP BACH1 DSCAML1 C11orf24 CHRNB1 PEAK1 SEC24C MTHFS SLC24A4 TADA1 GRK3 CA9 DAGLA EGFR PLS3 DNAH7 ABCC4 DECR1 OAS3 FKBP5 MFN2 PHYKPL IPO7 FKBP15 TDRP SAMD4B TIAM1 GLDN CORO6 NDEL1 ATP4A ANO4 ALYREF TTN OR4C6 COL6A3 PTPA ZNHIT6 RNF186 GPN2 AHSG B4GALNT1 FNIP2 FLNA SLC22A14 DENND1A DDX49 MICAL3 CTDSP1 SLC38A7 CMYA5 AKT3 MCM10 NAXD IGLON5 IFT172 ZNF429 SART1 BRAF GTF2IRD1 TOMM34 RGS9 ARID1B RBM19 QSOX2 COX6A2 FAT3 GPRIN1 ANKRD11 GRIPAP1 SACS PAX4 TRIM24 SEMA7A MORC2 RPS19 SLC52A3 DMBT1 FKTN MS4A14 YJU2B KITLG SIMC1 CDK2AP1 CSF3R CRYBB3 SFPQ PGF GABRE GIT2 CHRNE GULP1 NR3C2 NDUFA10 LAGE3 P4HTM

Column: 12859_2021_4185_MOESM2_ESM.xlsx-recurrent_SV-gene_symbol
Genes (18): EVC ATP10A DNAJC13 SEMA3E SNTG1 HMCN1 SLC38A10 SH2B3 LAMB1 DIP2C MXD3 NELFE UBXN11 FER TMC2 FOXA1 HADH ASPH

Column: 12859_2021_4185_MOESM3_ESM.xlsx-Table_S2-Gene
Caption: each pair of Normal/Tumor samples in the complete PRAD WES dataset (N=498) and identified **3**  Additional file 3: Table S2. Comparison with the Fraser et al's recurrent PRAD mutations
Genes (32): PRB4 ADGRB3 MCC KMT2C PCDHB8 BCLAF1 LNP1 NKX3-1 PIK3CA MUC4 UBXN11 TMEM132B TP53 TPTE BRAF KRTAP5-5 RYR1 MAP2K3 APOBR RP1L1 CSMD1 ZAN GPR50 QRICH2 KRT2 HSPD1 FAT4 SPOP DCAF12L2 MED12 KRTAP5-2 NBPF1
